Paper: PMC13762795
Source: Rummagene, which extracts columns of genes from supplementary tables. Genes are given as human symbols even where the study used another organism, and not in the table's order.

Column: v1.xml-Table_7-Gene
Genes (6): ANAPC2, MMP7, MMP9, SLC2A1, SNAI1, SNAI2

Column: v1.xml-Table_8-Gene
Genes (5): ANAPC2, ANAPC4, AURKC, CAMSAP3, KNL1
